Paper: PMC9168623
Gene lists read by software from the paper's tables and supplementary files (Rummagene). Names were converted to human gene symbols, whatever the organism studied; row order is not kept.

Column: main.nxml--ID; main.nxml--Gene_symbol
Caption: in P vs. N and M vs. N groups are listed in Table 1, **Table 2**  Top 20 hub genes in M vs. N group from the PPI networkMYCKIF11CCND1CCNA2MAD2L1ESR1EZH2RAD51RACGAP1KIF15NDC80PLK4TTKESPL1BMP4OIP5RAD51AP1CDC25CMCM10TYMS
Genes (20): BMP4, CCNA2, CCND1, CDC25C, ESPL1, ESR1, EZH2, KIF11, KIF15, MAD2L1, MCM10, MYC, NDC80, OIP5, PLK4, RACGAP1, RAD51, RAD51AP1, TTK, TYMS
